Paper: PMC11226911
Source: Rummagene, which extracts columns of genes from supplementary tables. Genes are given as human symbols even where the study used another organism, and not in the table's order.

Column: main.nxml-Table_1-Molecule_X
Genes (13): FTH1 NDUFS5 GHITM ITPR2 CFL1 IFITM1 IFI44L COX6C GLRX COL1A2 SERPINE2 CSNK2B ALDOA

Column: main.nxml-Table_1-Molecule_Y
Genes (14): TFF3 SELENOM RPS23 TMSB4X PGK1 S100A8 IFITM1 ITPR2 UQCRC1 CYC1 HLA-C MAL MX1 SERPINE2

Column: mmc8.xls-S2_hub_gene-gene_name
Genes (331): ATP5F1B VDAC3 FNDC3A CLIC1 HSPD1 CSDE1 S100P RPL10A EPHA2 CLTA TIMM10 ADAR CRABP2 HOXB7 CDKN2A DYDC2 RYBP RPL11 TPX2 RPL31 SCD S100A6 GPR183 RGS1 CCNA1 RPS12 CDK1 UQCRFS1 CLGN PITX1 NUDC S100A9 RIPK4 NQO1 IFI44 B4GALT5 NIBAN2 DLX6 TXNDC17 TPI1 CDR2L FN1 MCL1 RAI14 ERGIC3 RBM14 PSAP ITGB8 ADGRG1 STAU1 ATP5MF AARS1 RSAD2 CYP4X1 ROPN1L CFAP276 TPD52 ANXA4 CFB HDLBP IGFBP2 CELF1 COL1A2 NUSAP1 TEX101 MT2A PRRX1 CLTC TOP1 TGFBI PAM ARPC5 RAD21 RND3 TMEM14B UQCRH HM13 DLX5 S100A8 RPS3A AIF1 MAGI3 GPX4 GLYATL2 ISG15 CHN1 DYRK2 IFI44L A1BG CSF1R ATP1B3 LRRC46 CHMP2B PFN1 LAMP1 ATP5PF C1QB NUCKS1 SCAF11 ARPC1B CAMTA1 PARK7 C1QC YWHAZ BRI3 MKI67 UQCRC1 COX7B B2M COX7A2 TPM3 GNAS NDUFS8 CRACR2B ZNF541 SDC4 TIMP2 FCER1G OAS1 LAMB1 GPAA1 ATP6V0C DHX40 CFAP45 NDUFS6 ADAM28 TMSB4X EPB41L2 AQP5 THY1 NDUFB3 TOMM5 HLA-C TBL1XR1 MYH14 PSMB9 PUF60 STAT1 RAB9A MAL CXCL14 VCAN IFI6 WDR45B MRPS15 PRC1 SUB1 MYO10 SNAPC4 NDUFS5 CXXC5 CENPF SLC5A12 CIMAP3 PERP COX6A1 SNRPB MX1 HSPB1 KCNE3 CAPSL RABL6 CFAP126 HNRNPAB PSME2 G3BP2 GLRX UQCRQ SQSTM1 CCL3 GNB1 ACTR2 AK2 SNRPG KIF1C PPA1 COPS9 CANX NAA10 PRDX5 IFITM1 BIRC5 TM9SF2 ENO1 ACTR3 FTH1 TIPARP TUBA1C CD68 ABRACL RDH10 EFCAB14 IFIT1 NDUFA6 POLR2K LGR5 PLPP3 RAN CRIP2 PI3 TOP2A OAS2 CYC1 TM9SF3 UQCR10 KPNA4 NAXE GNPTAB PSMA2 ITGB1 EFNA1 DNAJC8 MRPL51 SFN CLEC7A HEY1 SLC38A1 SELENOM RPL41 SEC61G LRP11 H1-0 PSMB8 CRIP1 PSMA6 ITPR2 SH3BGRL3 LAPTM5 SRGN CFL1 PSMB2 CHCHD2 CTSD TAX1BP1 SPRY1 SLC9A4 PRSS8 IFFO2 COPG1 PCDH11Y RPL23A ECHS1 NHSL3 DRC1 IQANK1 PSME1 NR2F6 CKAP4 SLIRP CYB561 SAMSN1 HMGA1 MAL2 SLC25A53 ALDOA LAMP2 ZWINT COX5B PEA15 HTR3A PTBP3 YOD1 ID2 LAMA5 HSPA5 SSRP1 MS4A6A TUFT1 BCAP31 NUCB1 DNAJA1 SERPINE2 YY1 SERPINB1 CYCS ITM2C UBE2C ROMO1 NDUFC2 AK4 DUSP5 SOX2 HNRNPUL2 CSNK2B CAPZA2 PSMB6 NFIB LY6E IRX3 PGK1 TMED10 PTGDS MT1G VIM LAPTM4B ZNF706 AGRN HLA-A MT1E PPDPF CCR7 SLC20A1 SSBP1 COX6C RPS23 RPL3 CFAP144 BZW1 NEDD8 COX6B1 ZNF585B FBN2 RIPK2 GHITM P4HB TRAM1 ORMDL2 NAV1 PRAME COX8A DSC2 TYROBP CTNNBIP1 YWHAQ SORBS2 TFF3 GNG5 KIF1B SDC1 PPP1CB RPL5

Column: mmc9.xls-Sheet1-molecule_X
Genes (81): ATP5F1B PSME1 PPDPF FTH1 GHITM DNAJA1 ALDOA ACTR2 PSMB2 RDH10 COX7A2 SERPINE2 EPB41L2 ITPR2 NAXE LRRC46 PUF60 GNAS HSPD1 CSDE1 CYB561 ECHS1 RPS23 ITM2C HEY1 SPRY1 PRDX5 TFF3 RPL31 PSMB8 HSPA5 ATP5MF ADAM28 IFI6 CFL1 HDLBP S100A6 LAMB1 GLRX NHSL3 CFAP276 EPHA2 IFIT1 COX6C CCL3 COX8A B2M CXXC5 COL1A2 S100A9 CXCL14 DNAJC8 CRIP2 CRABP2 PPA1 HLA-A IFI44L ATP5PF CHCHD2 COPS9 CSNK2B SSRP1 MAL BZW1 ERGIC3 CYC1 NDUFS5 CFAP45 MX1 MT1E ITGB8 IFITM1 LAMP2 CYP4X1 GNB1 NDUFC2 DHX40 IFI44 PERP NAA10 FCER1G

Column: mmc9.xls-Sheet1-molecule_Y
Genes (75): VIM RPS3A TUBA1C HSPB1 RPL3 MYO10 S100A8 SORBS2 NUCKS1 GNB1 RPS12 SH3BGRL3 FTH1 MAL SERPINE2 TPD52 TMSB4X SNRPB CRIP1 HLA-C ROPN1L MT1E ZNF706 DUSP5 SDC1 DNAJA1 RPS23 CFAP45 PEA15 MX1 ITGB8 PAM IFI44L P4HB HLA-A PPP1CB PSME2 UQCRC1 RPL31 PGK1 IFIT1 IFITM1 RSAD2 CFL1 S100A6 MAL2 ERGIC3 COL1A2 TM9SF2 HDLBP PPA1 CYC1 S100A9 ITPR2 IGFBP2 NUDC CCNA1 NDUFS5 THY1 PSMB2 SFN RDH10 RIPK2 DHX40 OAS1 STAU1 NDUFA6 SPRY1 PSMA2 TFF3 NFIB GNG5 LAMP2 SELENOM PSME1

Column: mmc10.xls-S3_res-molecule_X
Genes (302): EFCAB14 NAXE LRRC46 MKI67 MT1G IFI44L TIPARP NFIB NR2F6 ACTR2 CHCHD2 SCAF11 SEC61G B4GALT5 TPI1 BIRC5 IFI44 TOP1 AGRN HM13 AK2 NDUFS5 GNAS EPHA2 TUBA1C RBM14 NDUFS6 OAS2 MRPL51 RPS3A TFF3 PRRX1 IFI6 SOX2 RYBP EPB41L2 CKAP4 ITM2C ACTR3 CDK1 RPL5 IRX3 PSAP ISG15 SLC5A12 CCNA1 GNG5 CRIP2 RABL6 CENPF UQCRH CRIP1 MAL2 CIMAP3 HOXB7 NAA10 TMEM14B COX6B1 SORBS2 S100A8 CDKN2A B2M ROPN1L DYDC2 HNRNPAB RPL11 SUB1 GNB1 NHSL3 SLC20A1 CAPSL PPP1CB DRC1 SSRP1 CYB561 TEX101 BZW1 ENO1 EFNA1 IGFBP2 SNRPB KIF1C RPS23 HSPB1 HLA-C PI3 RPL41 PAM NEDD8 CFAP45 P4HB DYRK2 AARS1 SCD PGK1 SAMSN1 PUF60 RPL3 TGFBI SLC9A4 AK4 HSPA5 PTBP3 SLC25A53 CLGN PSMB2 CYCS PRSS8 COPS9 CCR7 PSMB6 TAX1BP1 CHMP2B CTNNBIP1 MS4A6A PFN1 ATP5F1B CSDE1 GPX4 FBN2 NUDC RGS1 PPDPF TMED10 CFL1 PCDH11Y LRP11 STAU1 CFB PARK7 TRAM1 SDC1 PSME2 RND3 ITGB1 RIPK2 CANX FN1 OAS1 BCAP31 PSMA2 LY6E ORMDL2 RDH10 COX5B GHITM PEA15 ECHS1 SDC4 IFFO2 RAN CSNK2B GPR183 AIF1 A1BG COX6A1 CXXC5 CFAP126 SERPINB1 PSME1 CAMTA1 CYP4X1 ADAR ADAM28 CXCL14 THY1 NQO1 CSF1R CFAP276 HEY1 WDR45B LAMP1 CLEC7A CYC1 MRPS15 GPAA1 HMGA1 LGR5 SFN H1-0 MT2A SLC38A1 SERPINE2 PRDX5 NUCKS1 PSMB9 BRI3 SLIRP RPS12 CELF1 LAMP2 MT1E CRABP2 NUSAP1 DUSP5 UBE2C PRC1 RPL31 PERP LAPTM4B RPL10A S100A6 TOMM5 DNAJC8 NDUFA6 SQSTM1 LAPTM5 ADGRG1 HDLBP FCER1G UQCRQ MYH14 FTH1 ITGB8 SH3BGRL3 COX6C CFAP144 POLR2K HNRNPUL2 C1QB RSAD2 GLRX NDUFC2 MX1 G3BP2 ATP5PF ATP6V0C PTGDS TM9SF2 IFIT1 CCL3 CDR2L ABRACL KCNE3 LAMA5 CRACR2B S100A9 CHN1 ROMO1 PSMB8 IQANK1 MAL KPNA4 PITX1 ITPR2 RIPK4 NIBAN2 ALDOA COX8A SSBP1 PLPP3 ATP1B3 HSPD1 NUCB1 RAD21 TIMM10 ARPC5 RPL23A AQP5 IFITM1 NAV1 HLA-A CLTA ERGIC3 CAPZA2 RAI14 SRGN NDUFS8 TM9SF3 DHX40 COL1A2 LAMB1 MYO10 MAGI3 YWHAZ COX7B DNAJA1 SPRY1 C1QC TMSB4X ATP5MF CLIC1 COPG1 SELENOM PSMA6 DSC2 TOP2A ID2 PPA1 CD68 MCL1 RAB9A ANXA4 NDUFB3 UQCR10 COX7A2 ARPC1B CLTC CTSD FNDC3A GNPTAB VCAN

Column: mmc10.xls-S3_res-molecule_Y
Genes (305): DRC1 CIMAP3 HLA-A GNG5 HSPA5 COPG1 HMGA1 MX1 PSAP MAGI3 GNB1 ATP5MF TM9SF3 PERP CSNK2B PEA15 IFI6 BRI3 TFF3 VCAN RPL31 SLIRP B2M RIPK2 LAPTM4B HEY1 S100A6 S100A8 ROMO1 AIF1 NDUFS8 ADAM28 SCD GNAS SERPINE2 PTGDS TUBA1C UQCRQ RAD21 PARK7 CFL1 CYCS STAT1 CLEC7A CAPSL UQCR10 FBN2 ECHS1 NDUFB3 TIPARP RSAD2 CXXC5 YY1 STAU1 CELF1 POLR2K CFAP144 UQCRH TPM3 HSPD1 IFFO2 C1QC NHSL3 THY1 MT1E VDAC3 PGK1 PAM CHN1 MT1G IFI44 YOD1 SNRPG MAL SDC1 SFN HLA-C SORBS2 CYP4X1 FN1 HM13 EFCAB14 SSRP1 MS4A6A TBL1XR1 TIMP2 RIPK4 DSC2 LRP11 COX8A SDC4 ITGB8 PFN1 ARPC1B RAI14 SOX2 CCNA1 C1QB RPS3A HNRNPUL2 COX6B1 CCL3 PRC1 CD68 TEX101 WDR45B ISG15 LAMP1 ZNF706 FNDC3A SUB1 LAMA5 NIBAN2 DNAJC8 ATP5PF RBM14 CRIP1 TM9SF2 TRAM1 TGFBI NR2F6 MCL1 TOMM5 DYRK2 GLRX COPS9 KPNA4 AQP5 NAXE NDUFS5 HDLBP TAX1BP1 TOP2A ENO1 TUFT1 PUF60 SAMSN1 RPL5 SRGN LGR5 CFAP276 G3BP2 ERGIC3 MRPS15 H1-0 RPL41 CLTA PSMB8 NDUFS6 CCR7 PSME1 LRRC46 PTBP3 HOXB7 SLC9A4 KCNE3 TOP1 FCER1G IFITM1 CSDE1 CFAP126 MAL2 NUSAP1 CLTC CANX SLC5A12 SPRY1 PRSS8 CENPF RPS23 TYROBP SLC25A53 SLC38A1 GPAA1 ORMDL2 TIMM10 GPR183 ARPC5 RGS1 TMSB4X HSPB1 CDK1 OAS1 SERPINB1 FTH1 CLGN RPL3 UQCRC1 COL1A2 OAS2 RPS12 GNPTAB VIM NUDC EFNA1 HNRNPAB RPL11 SH3BGRL3 PSMB6 TXNDC17 MYO10 COX7B ATP6V0C NQO1 LAMP2 RAN ALDOA DYDC2 KIF1B MT2A CLIC1 CDKN2A RABL6 CFAP45 PITX1 PSMB2 SELENOM BZW1 TMED10 NFIB YWHAZ SSBP1 ITGB1 SNAPC4 RAB9A S100A9 CYB561 PSMB9 MKI67 LY6E CXCL14 NDUFA6 IFIT1 DNAJA1 PSMA6 MRPL51 IQANK1 SEC61G GHITM PRDX5 UBE2C RPL10A CHCHD2 NAA10 SLC20A1 PRRX1 UQCRFS1 SQSTM1 CAMTA1 COX5B MYH14 ROPN1L YWHAQ IRX3 CYC1 DHX40 CRABP2 LAPTM5 ZNF541 CKAP4 SNRPB PLPP3 PPDPF CTSD ITPR2 NDUFC2 RYBP TPD52 KIF1C DUSP5 PI3 BCAP31 EPB41L2 RDH10 COX7A2 ZNF585B TMEM14B IGFBP2 NEDD8 PSMA2 EPHA2 ZWINT RPL23A ATP5F1B P4HB CRIP2 NAV1 PPP1CB COX6C IFI44L CHMP2B SCAF11 TPI1 NUCKS1 GPX4 COX6A1 NUCB1 ID2 CSF1R PPA1 RND3 ITM2C PCDH11Y PSME2 LAMB1
